Source: Rummagene, which extracts columns of genes from supplementary tables. Genes are given as human symbols even where the study used another organism, and not in the table's order.

Genes (12): MLIP PCDH9 SDK1 KIAA1549L USP45 NKAIN2 TMEM236 NAV2 PDS5B CBL ARHGAP29 ATRN
Column: txd-11-e1847.nxml-TABLE_4-Target_gene

Paper: PMC12448168
